Paper: PMC11722093
Gene lists read by software from the paper's tables and supplementary files (Rummagene). Names were converted to human gene symbols, whatever the organism studied; row order is not kept.

Column: mmc1.pdf-1-Gene; mmc2.pdf-24-Gene
Genes (25): ANKRD22 AP3B2 BPIFA1 CES5A CLDN2 CLDN20 EVA1A FGA GALNT4 GDF15 KCNK5 KCNQ3 KIF26B LRG1 N4BP3 NHLH2 P2RY13 PTGDS RIMKLB SCGB1A1 SPZ1 TFF2 TIMD4 TMC1 TNF
